Paper: PMC6813989 (part 2 of 2)
Gene lists read by software from the paper's tables and supplementary files (Rummagene). Names were converted to human gene symbols, whatever the organism studied; row order is not kept.

Column: 12864_2019_6120_MOESM10_ESM.xls-表达量差异详情表-Gene_name
Caption: receptor activity, RNA binding, binding, ATP binding, protein binding (Fig. 3c and Additional file **10**)  Additional file 10. Detail information of GO enrichment of DEGs in mock vs. MBV12h
Genes (1616): SLC25A36, PECAM1, DGKD, PARD6B, TARS1, UCHL3, PTS, PPP1R13B, IGFALS, EPAS1, FGFR4, PPM1K, IRX3, PRR3, LIAS, WSB1, PSD4, ZBTB26, FIBIN, SDS, STYXL1, TGM3, VASN, TUBA1B, DNAI2, GEMIN4, ZFYVE1, NDUFAF1, CIB2, HSD17B7, SLC43A2, DMPK, PNRC1, TENT5C, SIGLEC10, CPT1A, NOS3, TTC9B, PHLDA2, HCN4, ENTPD2, MFAP3L, TMEM163, ACHE, FADD, TBC1D9, MBTD1, DPEP3, ERAP2, KDM3A, HS3ST2, JAG1, NLGN1, KIF12, DYNLRB2, BCL3, HEPACAM, PHLPP2, GAMT, ATF7IP, PDSS1, TBC1D17, TRAPPC14, POMT1, UBALD2, ABHD18, SYT7, DNAJC9, TFEB, YPEL5, DZANK1, HDAC9, ZNF473, PYCR1, SLC41A3, HBP1, SCAI, EEPD1, TNFRSF11A, CATSPERD, ACSL3, AJM1, RND2, IMPDH1, SLC7A2, NFIL3, HACD3, CREBRF, STX3, CISD1, SCARA5, SGMS2, HGH1, MLPH, TIMM8B, SNX9, HIPK1, ERP44, HYI, QTRT1, DCXR, SEMA4A, HNF4G, GAA, WDR45, GATD1, RAB15, ARHGAP22, GNG10, IL18R1, HSPB6, PDE1B, PUSL1, EIF2B3, EDN1, LRP5, PLEKHF1, SASH1, GFAP, DYM, EGR1, CD244, SQSTM1, GALNT18, RAPGEF3, RGS19, LRRC8B, FABP3, SURF6, DLX3, MNT, TRANK1, PSPC1, FDFT1, MKNK2, EPOR, OLFML3, IFIT3, TTR, PC, TUBB4B, TUBB4A, GP5, CGNL1, PLEKHA3, KANSL1, SURF2, NOXA1, SMOX, PDP2, XAF1, PKHD1, ESRRA, WNT11, CARF, TRIM24, SMTN, RAB20, RERE, LMBR1L, EFHC1, LAMA3, ITGB2, C8orf82, ARRB2, BMP4, ARHGAP24, SSBP4, ST8SIA5, CDKN2D, RAB25, SHROOM3, CIDEB, NFATC3, SIVA1, SELENBP1, SPATA6, IER3, ALDH1L2, ABCA2, RNF6, AP1S2, SPRY1, MORN3, PKDCC, NMT2, RNASEH2A, ZNF398, MSX2, MAP4K3, AFF4, RORA, OTOA, ATF3, F3, CIART, BRAT1, HOXA11, SMIM1, ABCA7, TAF9B, PPP1R3C, COL18A1, TP53INP2, FNDC3A, PCSK7, RYBP, ERP27, ZSWIM4, PIK3IP1, PXK, HSPB9, MATN2, GAB1, NLRC5, ZNF202, TTI1, CCIN, ZNF169, AASS, MCIDAS, TMEM141, USP36, FBXO5, CACNB1, BTG1, OXSR1, FUT1, ADA, CLSTN3, MYBL2, EPB41L4B, PPP1R3B, FCHSD2, IRF6, LYPD6, ZDHHC19, RPP25, KREMEN1, CHAC1, ZNF667, SLC7A8, ZNF354A, TLCD1, ADAM11, ACP3, ISYNA1, KCNH7, PGGHG, PDGFRA, DYRK1B, PDXK, KRT78, RDH13, GUCY2C, PRXL2B, CLCN4, DIPK1A, INVS, PCK2, PKD2L1, GRIP2, EBPL, DCAKD, RELB, SLC18B1, ACTA2, DDAH2, SOWAHA, SELENOW, ARSL, FSD1L, NOP2, FOSB, ANXA10, LMAN2L, ACCS, LRRC66, GREB1, MUC20, NOP16, CLRN3, FBXO33, GFUS, UBE2O, SLC6A6, ZCCHC24, LGI2, DDC, GDAP1, SMAD7, BZW2, RPS6KA2, FST, PMEPA1, CELF6, MST1, PGM2L1, ELAC2, C3, DNAH17, MAPDA, ROM1, NIPAL2, SCIN, CYLD, CDPF1, NFKB2, ATOSB, FAM110B, ORAI2, COQ8A, NPEPPS, SLC31A2, TBCE, ETNK2, SSUH2, INHBA, CCDC24, CD74, USP35, KAT8, CREBL2, RFX3, SMCO4, EMX1, NOC4L, NOTCH3, TCF19, FAM13A, SLC19A1, RNF208, PCMTD2, BCL6, FBXL19, SLC2A4RG, TMEM177, RGS6, OTULINL, XYLT1, ATF2, CCDC107, ABHD8, GEM, RHOBTB2, UNC13D, FAM229B, LRIG1, LRATD2, ENO2, SGPL1, IRAK2, FADS1, SLC2A6, UTRN, RECQL4, ARL6IP5, SLC44A1, NCOA3, PIK3CA, SELENOK, AGFG2, DRC10, WDR77, FAM221A, PFKFB3, IRF2BP2, CDK3, TMEM129, ZFYVE27, MMP15, COL7A1, ATP6V0A2, HOXD13, NOP53, RARG, APAF1, SPOUT1, DNAH5, HLF, KLHL28, KANSL1L, APH1B, FAM151B, MECR, CDKN1A, SMARCA1, MOB1B, CES2, ZBTB9, MPP7, RNF125, SERPINH1, NOL4L, RHOBTB1, PALM3, ZHX2, AKNA, REPS2, PRR22, GNAZ, THOP1, AXDND1, EREG, GPAT3, AQP11, ADSS1, GJB1, TUBA4A, ALDH18A1, OTUB2, ODAD1, AGER, MYCL, DDX17, RGS3, SUFU, LEPROT, DDX11, VAMP2, PA2G4, DRC4, ARL4D, GKAP1, ANTKMT, PGPEP1, MAK, AVPI1, BLVRB, GHITM, CPEB4, GARIN5A, YPEL3, HIPK4, CHRNB1, MCEE, CROCC2, ETNK1, NOL3, ACAD10, BCL2L11, CCDC88B, RNF169, ANKRD23, AKAP7, RPUSD1, COL16A1, FBN2, GORAB, ARG2, XDH, HYCC1, RDH11, CHCHD6, C1QTNF6, UBE3D, CLCN6, TUBB2A, TOB1, BNIP3L, SLC3A2, PRDM1, CYP17A1, MEF2A, AFMID, SLC67A2, LRRC3, ARHGAP28, GLDC, CSNK1G1, CD68, ABL2, SLC6A12, LTC4S, UNG, RRP9, SMYD5, LYST, MID1IP1, TPK1, TBC1D2, SMIM14, CDH26, GCAT, HCK, LINGO3, THNSL2, TTC28, HSD17B11, TTC38, SLC2A1, FAM111B, ACSL1, ATP5MC1, RELL1, NKX3-2, CCR7, OVCH1, CD3G, ELK3, ASB9, PDE6A, GATM, SAMTOR, PELI3, NOL6, SLCO5A1, RAB3A, NR4A2, AURKC, IL6, EEIG2, DDX39B, YBEY, ZCWPW1, AKAP6, MYL9, MTHFSD, CD320, SESN2, PIP4P2, GPR157, CDH16, DEDD2, ACSL4, TUBB6, IFIT2, FLT3, TMF1, C5orf34, NR2C2AP, HSPG2, STEAP3, NR4A1, STARD4, ZMAT3, JUNB, DBP, ACP4, IQCK, FOXS1, LCMT2, CPM, RXFP4, ENTPD6, CYP2B6, ECM1, RNF19B, IL11RA, HPS3, RHBDD3, ABCB9, ACOX2, LPIN1, MLLT3, RFLNA, RAB29, KCNJ18, STK36, GRAMD1A, ZBED6, TKFC, SEPSECS, DPCD, SCUBE3, CPNE9, NMUR2, ADGRD1, CGN, CDK7, GTPBP2, ZSWIM6, CAD, ANKRD11, JAM2, GLI1, SBSPON, ARHGAP45, AIF1, RASA2, FGF22, HMGA2, C1S, NATD1, SP4, RNF149, SGTB, CHN2, MARCKS, MEF2D, RADIL, IRF7, SRM, LDLR, GABARAPL1, FAH, PCMTD1, MACF1, SLC7A4, C6orf89, CLEC11A, SLC35C1, ASPM, ANKRD37, IL24, SLC22A15, GJA9, BMP6, PLCH1, SHH, KMO, FBXL20, TNFAIP3, ANTXR2, WDHD1, LRRC38, AGO4, RRAGB, HMCN2, PPP1R3E, MLF1, ARID4B, ACBD3, MXD1, SEL1L3, SEMA3G, SEMA3B, RASGRF1, AP5B1, ADCK5, JAKMIP2, PNPLA6, RBM15, KIF3C, RASGEF1B, CPZ, NECTIN2, CCNG1, FNDC4, NPC1, ETV4, ELOVL3, AADAT, GALM, MICU1, SREBF1, TUBB3, TMEM26, CCDC39, HOXB4, DDX51, SH3GL3, TMT1B, MYBBP1A, HYOU1, TRPM6, COL12A1, RAN, KLF3, FIRRM, HOMER2, RPH3AL, FBXO8, PHF21A, KHDC4, KIAA1217, ARL5B, PCOLCE, TNFSF15, ADORA1, MAP2K6, COL3A1, RRAGC, CDC42EP2, GCNT3, ABCC1, ARC, DDX25, KLHL5, C1RL, EMID1, DAAM2, SLCO3A1, DOK7, C22orf39, NID2, PTP4A3, GDF15, ARHGEF2, IL33R, MERTK, BRME1, WDR83, BNIP3, C18orf54, IQGAP2, HYCC2, IGFBPL1, FGD5, INHBE, EME2, ZBTB5, S100G, ANGEL1, SIT1, URB1, CUTC, FBLN7, ATP8B2, TMEM179, LGALS1, RBBP9, IRS1, ATRN, SRBD1, RNF103, TRUB1, SGSM2, APRT, P2RY14, SLC16A6, EEF1AKMT3, METRN, SDC3, ADAP1, SLC6A2, PCK1, EEA1, PLPP7, EBF1, LCORL, RNASEL, SFXN2, ZFC3H1, USP45, ZNF469, TMEM35B, DUOX1, EMP3, CCDC80, NUDT8, MRI1, HMGCS1, CENPU, MYO1G, VPS52, A4GALT, SNRNP25, C3orf52, ALG3, ACAP2, NRIP1, GART, GNPDA1, HBQ1, PHF1, MVP, SCRN1, ICA1L, KLHL24, EPOP, KLHL7, SRSF7, NAP1L4, CEBPG, NOG, SQLE, PLEKHH2, ALPL, GSTT4, RANGRF, SLC10A2, EPB41L1, EPHA1, SLC3A1, PSMB9, RAB31, FOXF1, TFR2, RBBP6, DUSP4, SLC36A2, TP53INP1, PCP2, H1-2, PPM1J, ASB7, RUNX2, TCIM, MXRA5, HID1, SLC1A3, DHRS9, PHGDH, IFITM1, ATF4, IPO11, ENOSF1, PLCXD2, KALRN, NQO1, NR1D2, NHS, IL1RN, SELENOO, GUCY2D, TMEM198, CYBA, FKBP2, CYTIP, CCDC69, SPEM1, STC2, NEDD9, INSR, CYP26B1, MAL2, SLC8A1, RUNDC3A, ECSCR, ANKRD10, TREM2, GPR183, FCMR, NAT1, GARIN4, FADS2, TIAM2, EEFSEC, CSRP1, KLF15, PIK3CD, FBXO25, SLAMF9, B3GALNT2, KAT2A, CBX4, RGS16, HTR2A, SACS, SRR, AREG, ACE2, CDC14A, ICMT, MAEL, SRPX2, KCNK10, ZDHHC21, MYOM3, KCNJ2, PKP1, BOP1, EGR2, RNF24, CCR6, IGFBP7, B3GALT4, WARS1, HMX2, GFPT1, CAVIN3, CLIC1, HNRNPDL, RRP8, ARSA, CLYBL, TLE4, AK4, HLA-DMA, ASGR2, DYRK3, KLHL31, SMPD3, ADI1, DIXDC1, NFIA, NR4A3, ARRDC3, UBAP1, CAPZA2, COL5A1, ITPRID2, FBXO32, CDH4, METTL23, DPAGT1, PPFIA4, MROH1, CALCOCO1, TRIB3, MGAT2, EPS8L1, HSPA6, ORMDL3, ST14, PIGW, NAXD, CAMKK1, SULF2, NDUFS5, FER1L6, GADD45A, PCDHB8, GLRX5, CTH, NEXMIF, AOC2, TUBB2B, ATF5, NOLC1, PIDD1, ESRP1, DGKI, CEACAM1, KDM4D, PTPN21, NT5DC3, AMH, TFAP2A, GALNT15, ISOC2, EIF2AK3, IDI1, TUBB, CDCA7, SARAF, HIF1A, LAMA4, BAALC, PFKFB4, CALD1, PDK1, VARS2, DNALI1, DOK4, TNIK, MAPKAPK3, KLHL32, ERICH2, NXPH4, PLAU, MELTF, SLC26A2, MSMO1, RASD1, MPZL3, PLCD3, ST3GAL1, ACTG1, CIMIP2B, XYLB, VSTM5, CLIC4, ERO1A, NPPC, SLC25A40, ARL6, POP1, VILL, MFSD1, NIPAL1, SGSH, SMAD6, FAM89B, PMS2, MYO5A, PSD2, MYLIP, COL4A2, SEPTIN8, SLC46A2, SPR, RPS13, NHP2, CROCC, NFE2L3, SGSM3, CDKN2B, UCP2, CBLB, RND3, HAPLN4, SCAMP5, SRSF6, POLN, SLC12A9, PFN2, CYC1, TRPV4, CHCHD5, DNAJB9, RHOQ, DPT, ESPN, STK38L, HAL, CENPF, NOL9, JPH1, MOCOS, EMILIN1, IFIT1, AHDC1, TRMT61A, VEPH1, KCNAB1, TMEM71, PASK, MYO16, DCTD, MYLK, ZNF593, SEC22C, FBXL3, MEIS1, ZIC2, MTUS1, ZC3H12D, CDKN1B, SLC26A4, ZBTB38, TSTD1, PBXIP1, ETV5, CYP2S1, SLAMF7, CELSR2, ERLIN2, FAM120B, PDZD2, TXNRD3, ACKR3, RILP, GJA1, HSF2BP, PRADC1, SLC50A1, TMEM86A, STBD1, TPD52L1, TSR1, SLC35A4, IQCH, TGM2, PRRG4, ECM2, NOTCH2, PHYHD1, DNAH1, SDC2, HECA, CCND2, PRR15, ZSWIM8, PUM3, PTPN5, RGS1, WHAMM, RCOR3, AUH, HIVEP2, AMDHD1, DENND1C, BRSK1, PCDHB4, WDR17, NR1D1, C1R, PTPN18, BAIAP2L2, ID3, KLF5, SLC8B1, BNIP2, NAIP, TTBK2, FNIP1, KLHDC1, CHI3L1, CISD3, TIPE1, TMLHE, TLR4, IPMK, DCTPP1, NAT10, ZNF503, STON2, OXLD1, SHROOM4, RASIP1, FAM216A, SAMD12, CREM, TGIF2, TLN2, EPB41L5, PADI4, NCKAP5L, SCG5, PLA2G4F, KLHL22, BICDL1, GRB10, PDK4, EFNB2, NRG1, ING2, ATOSA, TMEM205, AFG1L, C4orf33, JDP2, PADI2, LOXL4, FAM199X, SMIM24, SRGAP3, LYPLAL1, PPARGC1A, ECHDC3, ADPRHL1, NABP1, TMTC1, DLX4, MAB21L4, RRAGD, KLF4, ECE2, PSPH, POP5, FBXW8, PPP1R15A, PFKFB2, KIAA0319, CASQ1, TNFRSF6B, PAPLN, LMO4, PLCG2, FDXACB1, ANKRD63, CCDC186, ANGPTL6, LSS, MCM5, DAPP1, FRK, TOGARAM1, FRAT1, IER5L, RHOB, NT5C3B, GPRC5A, PLPP6, VXN, IFI6, PAQR6, MEX3B, IL21R, NFATC1, CFAP100, INPP4A, SDK1, JMJD7, SCUBE2, ERLIN1, SLC1A1, F2RL1, MADCAM1, ARHGAP18, NMNAT2, SFXN4, PLIN4, APOA1, HK2, LIPE, FGF21, KIF13B, GMPR, HERPUD1, SLC51B, SAMD9, KASH5, HDAC5, FSCN1, MAFG, CSRNP1, ACAD9, TMEM143, MGAT3, INPP1, TRIM56, SYTL2, NYAP1, SORD, INTS14, SYT5, TK1, TMPRSS6, SESN3, ZFYVE26, DHX34, SEL1L, VAT1, CCNG2, KLHL36, FAM186B, ADAMTS16, PANK3, ATG14, GPX3, MSRB2, PLAUR, ANKRD1, RSL1D1, HAO2, SKIL, OXTR, MACO1, USP2, KCNK15, SLC16A14, PGAP1, VWA3B, B4GALT5, MISP, TNFRSF1B, C20orf96, OTUD1, MXI1, ELK4, MYO1A, F2R, LAMC2, ZBTB6, HMOX1, BDNF, KIF1A, PRRT4, EPHA4, AZIN2, ECI2, EEF1A2, BTBD8, C17orf67, SH2D7, DCSTAMP, SLC6A9, ATP6V0A4, PPP1R3F, EXOC3L4, AQP1, CYP51A1, BAIAP3, COMTD1, FAM219B, POFUT1, PKIG, LGALS3, CLCN7, GRHPR, TBC1D10C, MGME1, CHST11, DDIT3, DNAH11, EPHX1, RAB32, BBS10, TTC33, ABCA1, COL5A3, HDHD3, VLDLR, NT5C, NFATC4, SLC48A1, PIP4P1, HSP90B1, NOP56, PROCR, DNMT3A, BTBD19, CPPED1, PPM1N, PRSS23, DUSP5, MBD6, TSLIG3A, CXCR4, BTG2, CSRP2, NFX1, MTHFD2, WASF1, IRX5, ZBTB7C, EPB41L3, TNXB, DZIP1L, FERMT1, SPEF1, FYB1, RAPGEF1, SLC34A2, CHST14, PFAS, CYP27A1, ANGPTL8, SYTL5, KIF17, CITED2, OSBPL2, CDK2AP2, SERINC3, URB2, UPK3B, TRIM46, ZNF292, H2AC20, SPON1, MRC2, FBN1, ALKBH6, CHRD, TLCD5, MDFIC, WNT2B, ICA1, ABCC2, HMGCR, TMEM268, JADE2, DHRS3, EMP1, CARS1, RICTOR, DNAJC3, AKAP8L, VAMP4, GNS, WNT6, SLC25A2, BMF, INSIG1, MUC5B, CDCA4, ASNS, SPP1, RNF41, SOX4, GFRA3, FBXO10, ALDH3A2, TMEM53, CSF1, RFX1, ANAPC10, IRF8, HSPA1L, POLM, DHX58, LDHA, CHN1, STRIP2, MRPS27, KCP, LY6G6C, OBSL1, SNTB1, CA4, NKPD1, NME3, TMEM109, TMEM100, MAGEF1, FAM107A, SYNE3, OPTN, RAB33A, RUNDC1, F5, DLX2, SLC38A2, ACSS2, RRAD, B4GALNT4, ATP6V1C2, ADAMTS15, ZFHX2, PLCE1, ANO1, MCCD1, FOXO4, SRSF2, PCED1B, COX20, GZMK, MAN1A1, TNFRSF21, TAMALIN, REX1BD, ELOVL2, KIAA1755, GAB4, MAB21L3, C5orf63, SLC25A20, CMC4, SOCS2, PPOX, ENPP1, WNT5A, NFAT5, MYOM1, GPX2, ZC3H12C, ITGB6, SYCP1, MSX1, TNFSF13, IRS2, GABARAPL2, TAGLN, ERRFI1, ZNF395, RAMAC, SNAI1, SLU7, SMAD3, TRIM8, OVOL2, THEM6, CH25H, TOM1, NPL, BBS9, DNASE1L1, ALPK1, ALAS1, SPRY2, TMEM63C, SH2D5, TMEM220, FEM1C, BOLA3, E2F7, ESM1, AHCYL2, C2, LAMA1, CHIC2, SOCS6, SLC7A11, PLEKHG6, P2RX7, DGKH, CASKIN1, UGT1A1, RIMS2, ZFP36L1, SIRT3, LIPT1, COL4A1, RAB13, ACSM5, LYSET, PTPN22, TEKT2, PLEKHG4, AARS1, ULK1, GYG1, SFRP4, NBEAL1, TIMP4, REEP4, FGB, PIGZ, KNOP1, SELENOV, SLC25A22, F2RL2, MAP3K7, PAPPA, ATP13A4, MOB3A, COQ6, C1QBP, UVRAG, KRT85, CENPH, SLC16A13, DDIT4, TBXAS1, TMEM202, ABLIM2, SPAG1, PARP8, ARHGAP23, GPR146, BMP2, CDHR2, KCTD9, OAF, PAX2, ORC5, SERPINA5, SYT4, GJC2, NUPR1, PHACTR1, CARS2, NEDD4, SLC44A4, RSBN1, PPP1R14C, SLC17A5, ANKH, SLC22A4, WDR89, KCTD5, SMIM3, DHRS12, BCAR3, FAM194C, ATAD2B, SPRY3, MAMSTR, ATRAID, BEND7, XRRA1, MAFF, ZMYND19, TNFSF9, FZD5, MMP2, MAP3K13, IGF2BP2, ZNF541, PLXDC2, PIM1, SAT1, NOD2, SLC1A4, P2RX6, POLR1G, NUDT14, CAVIN2, TMEM52, EDEM1, PSAT1, STXBP5, SNX33, MRPL57, TFCP2L1, SWAP70, SH3GL2, ZBTB12, MTHFR, ADAMTS9, RB1CC1, BATF3, SHANK1, STK40, CCN5, LARP6, AXIN2, CHST1, TMEM63B, FLVCR2, CASZ1, PSTPIP1, SEMA4G, B3GAT2, NYNRIN, ST7L, FEZ1, OPA3, CLN6, ERMARD, ECHDC1, GOLGA7B, GCHFR, P2RY2, VEGFB, WDR4, ELF3, MARCHF10, PDPN, HSD17B8, RHPN2, NTRK2, RAD51D, SOCS5, D2HGDH, MIDN, SECISBP2L, CTBP2, CDS1, DACT1, EIF2B1, COLGALT1, BHLHE40, DNMT3B, TMEM229B, CFAP73, GLS, CDC16, KLF12, AMIGO2, PCDHGB1, RASSF8, OLFML2B

Column: 12864_2019_6120_MOESM8_ESM.xls-表达量差异详情表-Gene_name
Caption: post-infection relative to the control group. Differential expression analysis identified 1297, 1732, 3072, and 1**8**  Additional file 8. DEGs identified in comparison group MBV6h vs. MBV12h
Genes (1456): RUNX2, KLHL24, SLC1A3, AGTPBP1, FZD2, ABCA1, FARSA, CCN1, B4GALNT4, SENP7, SGK1, YPEL5, COL3A1, PDGFRA, NDUFAF1, MAPK12, SERPINE2, CENPF, CEP162, DHH, ORMDL1, PBXIP1, STEAP3, RAB33A, PLBD1, EDN1, IGFBP7, TGFB2, SLC6A2, JRKL, SELENOV, TCF19, FRA10AC1, PLCH1, CFAP45, UBE3D, CILK1, ADAMTS5, ERBIN, TSTD1, IL6R, HOXD13, MFAP3L, SNX9, TRIM46, HSP90B1, PIGW, GCC2, KLF12, SSBP3, CA5B, ATP6V1C2, METTL4, PMVK, RAPGEF3, C7orf57, XYLB, SERPINF1, BAG1, TBC1D2, PTPN6, DNAH7, RALGAPA1, SLC7A2, SPRYD4, RNF19A, DNALI1, SRPX2, SCNN1D, ENTPD2, NIFK, ANKRD1, PSMC3IP, NAXD, NAMPT, CDKN2B, NUDT8, BTAF1, NPL, DDX51, ARHGAP44, DPF3, TTBK2, NYNRIN, ODAD4, KTN1, ZC3H12D, MEX3B, BEND6, CTSC, GNG2, CLCN6, RAB15, ARL6, RLIM, GGH, TNFRSF21, TAGLN, CYP51A1, CLIP1, ANKRD33B, VEGFB, AK1, OTUB2, ADAMTS9, AFMID, TGM3, PCED1A, ERRFI1, PXMP4, PRR22, SEMA3G, SEMA7A, NT5C3B, CLSTN3, SYNGR1, CCDC88A, ACLY, OSCP1, NME3, CDK18, PHLDB2, FIBP, DPY19L1, FAM114A1, LHFPL6, WDR19, CDH16, SNTB1, TRPM7, CSRP2, TRANK1, GPR132, SEC22C, FBLN7, MAP7, SELENOW, CAMKMT, CCDC187, DPYSL2, BCLAF1, SCARA5, CCDC18, LAX1, CIITA, SPSB2, USP36, KREMEN1, CCND2, PDE2A, ASRGL1, FGL1, ANPEP, APOM, PDK4, MID1IP1, CHD9, PNKD, DEDD2, PIGH, GLIPR1, RSF1, KIF5B, PPIF, LRR1, ATG14, CCL28, ADAMTS1, BRCA1, USP2, PADI2, PNISR, SEMA5B, OTOA, NUCB2, SOSTDC1, C3orf18, NPC1, ATP2A1, PELI3, CLDN2, GCNT3, SCUBE3, MDN1, STK17B, SLC36A2, CNTRL, KLC4, CHAC1, GRIN2A, EPS8L1, RARG, PLEKHG4, SLC17A9, HBP1, ADPRHL1, COL12A1, ETAA1, COL6A2, MYBBP1A, EEF1B2, GSKIP, UBALD2, GNL3, ZBED6, GJA1, GRIP1, VWA3B, CDCA7, IL24, NCAPG, OPA3, PKIB, DYNC1I1, FRK, RHOQ, CLOCK, STARD10, DLC1, TMEM109, TFEB, SYNE3, FBXO10, MVK, ZHX2, ALAS1, SLC34A2, TTC33, PIM3, THAP2, CD244, PLA1A, UBR3, TMEM169, NCOA3, RPH3AL, PRRG1, KCNC4, DMTN, PANK3, DACT1, DNAJC13, SPC24, RRS1, SPDEF, DRC3, SRR, AKAP9, CCNG2, CPNE9, CAMKK1, GRWD1, GEMIN4, PA2G4, PSPH, LRRN3, CARNMT1, COL16A1, CEP170, POLR1C, ZNF518A, AK4, ADSS1, RIMKLB, GAS2L3, EPOR, TUT7, RGS6, RICTOR, FADS6, KRT80, LMOD1, PLCE1, HSPA1L, CFAP184, NOTCH4, CYP27A1, SYTL1, LCORL, ALDH3B2, SLC29A1, PHIP, FSTL1, ELF3, LHX3, HSD17B8, SMG1, TRMT2A, RCL1, ALCAM, KIAA0586, ZFYVE1, STAG1, URB1, CREBL2, REPS2, PRRT4, UNC13D, GPX3, TMEM263, ARHGAP18, PLPBP, NUDT12, SCRN1, ANKRD6, DIXDC1, PLPP7, CHST1, DCAKD, AURKC, CDCA7L, YES1, ASPM, HTR1D, FDXACB1, CISD1, PLK3, KLHDC8B, DDX56, BCLAF3, LMBR1L, FAM111B, NBEAL1, MRTO4, H2AZ1, RASL10B, ABCB9, GAA, DHX58, FMR1, VPS13C, SLC7A6, OLFM1, CREBRF, ABHD14B, ZCCHC24, ZNF677, SNAI2, TMEM171, INSIG1, ZBTB1, DIRAS3, DCTD, PCYT1B, KCNJ18, LIPE, UNC5CL, C5orf34, KIF27, COL15A1, G2E3, ZUP1, SIX5, AFF4, ZNF568, PCCA, GOLGA4, FAM78B, NKPD1, FKBP11, TAOK1, NCKAP1, NOL6, IKBKE, KIF11, CD200, BZW2, SH3BP5, UPP1, DZIP1L, PKIA, SURF6, ABCA2, STON2, PCDHB16, LBH, SLCO1A2, PDE6G, CYP2C18, SMC3, ATRX, HMGCR, CCDC88B, SCLT1, IDI1, SLC2A6, ADAM10, STAG2, RGS7, RAB20, TUFT1, DHRS3, C18orf54, ATP2B1, ANLN, USP35, ACAN, SLC19A1, DNAAF8, SDK1, CERT1, FBXL19, NDRG2, LIPH, IMPDH2, HBEGF, ZDHHC19, CD320, EPHA7, ZNF593, MYO16, RGS16, S100G, VIPR2, ELOVL3, ZFHX2, FCHSD2, CORO2B, EFNB2, SMS, PTPN5, RGS9BP, MAPK4, HMX2, SMARCA5, MMUT, NFATC1, RAET1G, SLC25A35, IGFALS, SLC3A1, CSPG4, MSX2, VASN, PGM2, DLX4, TUT4, GJB3, FCGRT, NPTXR, EIF2B3, GAS1, SBSPON, SLC35A4, NOC4L, ANGEL1, YRDC, MGAT3, HGF, ERCC6L2, MRPL15, RPAP3, C15orf61, ZBTB9, CCDC171, TMEM120B, PIK3R5, IGFBP5, MERTK, ST8SIA4, GJB2, KCTD15, DGKI, CCDC191, SKIL, MDFIC, TMEM129, LACTB2, DCDC2, WDR74, TMSB4X, ILDR2, KIF3A, MARCKS, CUL4B, VAV1, GART, NLGN1, FBL, PHLDA2, MAB21L3, DEPTOR, RRP1, PCDHGB1, SETX, EXOC1, PFKFB4, CAMTA1, DLX2, PDS5B, KLHL5, FNIP1, EFCAB5, FAM89B, INHBB, RPP40, GJB1, KCNQ5, TIMP4, LRRC38, DNAH1, URB2, ALPK1, CPEB4, AQP11, TSSC4, CEP135, NEDD9, RAB8B, MARS2, IRF2BPL, LRRC49, MYPN, CALCOCO1, ANKRD65, SEMA3F, GABARAPL1, TET2, ANTXR2, LRFN1, AMPD3, SRM, RNASEL, CEP152, FBXO16, EREG, ALDH1L2, ADD3, ABHD18, SEZ6, BTBD16, ENKUR, ELOVL2, MTERF3, FOXN1, HLF, HIVEP2, DNAJC3, CCDC152, XRN1, F3, WDFY3, PDZD2, NEMF, ADGRV1, VSIR, LIFR, RB1CC1, CCDC87, MICAL3, TMEM106C, TENM4, ZSCAN31, ITGA5, RAB11FIP3, YPEL1, ADGRL1, BAIAP2L2, ATOSB, SMIM3, RPP25, SLC26A2, KLHL27, PLAU, RAB3A, SEMA4G, KNG1, PTN, USP34, ABI2, PRDX6, ELAC2, RHOB, JAKMIP3, TTC3, SUFU, ADARB1, DDC, LMO2, NOP10, NRG1, CLCN2, B3GNT8, MECOM, MAGI1, TPR, IFIT2, CASQ1, TNFRSF1B, METTL1, RDH11, CAD, LAMA4, PADI4, MXD3, SOWAHA, PPFIBP2, TMEM150A, CCDC137, KBTBD6, PALS1, MAP3K13, GEM, MUC20, FNBP1L, MNT, ENO2, PLA2G4F, NOS3, RECK, APC2, TNRC6B, IFRD1, TMF1, TMEM125, FAM107A, POLR1E, SLC25A4, ASB10, E2F4, LDLRAD3, DIMT1, UGT1A1, IL12RB2, FBXO40, SHCBP1, XPO5, GINS3, SCAF11, C5orf63, BNIP3L, SURF2, ARFGAP3, ARID4A, OPTN, FAM110D, PRRX1, DYRK1B, SPX, GLI1, RBM43, CTPS1, SERPINA5, RRAD, SLC16A6, BTBD8, PHTF2, GRAMD1B, TNXB, BRCA2, MAP4K3, SASS6, TMEM163, PKHD1, MC1R, HTR2A, GATM, EIF4A1, NMT2, CPD, MRPL50, NIPBL, ARHGDIB, PAMR1, ITCH, PIGZ, DNAH11, HIVEP1, FAM216A, RASD1, AGER, SH3GL2, PHB2, BPTF, ICMT, MKNK2, PUS1, TTC28, NR2C2AP, RABEP1, CLIP3, UTRN, TTC9B, DLEC1, PROM1, FAM241A, SMC6, TBX21, NOLC1, XDH, TRMT1L, RERE, MOK, IDH3G, WNT11, NOG, RSPH1, HNRNPA2B1, SECISBP2L, SORT1, RASSF1, TP53INP2, PIK3C3, LHX1, MAK, UTY, VSTM5, SLC1A5, ADGRG6, CEP55, NQO2, CES3, IFI6, ARID4B, TUBD1, ZFYVE19, PDSS1, FCHO2, PTEN, RSL1D1, SH2D5, KCNH3, NFIA, TCF7, BDP1, NFATC4, MYCL, CYRIA, SPAG9, TRIM2, POLR3D, BNIP2, VLDLR, SIRT4, NRBP2, C1R, FDFT1, MYC, EHD3, DLX3, AASS, TMTC2, GNAZ, ANO1, INHBE, LRRC3, ISM1, NR1D2, PRR15, ABHD4, NOCT, ZNF608, FLRT2, WDR77, JAK2, NFX1, HBQ1, ABCA4, CENPC, TRIM59, POLK, ARID1B, RRP8, SDCBP2, CIRSR, RBM38, TSNARE1, TREX1, CISH, CCNB3, NUF2, CCDC184, ISG20L2, ACSL1, SBNO1, ACSS2, CDHR2, ETV4, GPRC5A, NGF, NOX5, ADAMTS16, ANGPTL8, LYPD6, PIK3IP1, CH25H, ZBTB38, POLQ, ZNF581, POLR1G, CDK2AP2, HMGCS1, PTPRCAP, ZFC3H1, EBF1, BHLHE40, B4GALT5, UBXN7, BCL9L, MTRES1, CLUH, TREM2, NDUFAF6, DNAI4, SCARB2, OSBPL8, SH3GL3, STXBP3, PLXNB3, SLC66A2, ACSL4, SHMT2, ALDH18A1, ZNF446, PNO1, HECA, ISG15, SMG8, NOP16, WDR4, TIMP3, HMOX1, MRPL32, ZNF365, CCDC102A, C8orf33, EPB41L1, KIF18A, JAKMIP2, AKT3, ANKRD12, RITA1, MUC5B, UBR2, NOL4L, ZMAT3, DDIT4, CCDC107, NIN, GPAT3, BOP1, ID1, APH1B, CHCHD4, IL18R1, TRIM13, ARC, CDS1, ATAD2B, CCDC66, PTP4A3, WASHC4, FLVCR2, RSRC2, DCTPP1, RXFP4, TPD52L1, SFXN2, TFR2, TCIM, GALNT18, COPS2, JADE2, C11orf16, TMEM102, EEF1AKMT3, SLC44A1, ARHGAP23, PSRC1, PPM1N, CASZ1, ITPR2, CGN, HSPA6, RBM26, ENTPD6, CWH43, SEPTIN8, NR4A2, LY6E, BAZ2B, CD2AP, SCNN1A, RGS14, RELT, MYL9, TIMM8A, CDH4, SLC44A3, CDPF1, ACAP2, IFNLR1, PLIN4, SAMD11, MSMO1, APC, SGSM1, IFT74, KLHL13, UBR1, NAT10, SEMA4A, IGFBP6, MISP, ZNF618, TM4SF4, NALF2, METAP1D, CHRD, POLRMT, PGM2L1, ZNF395, CYP26A1, CARD6, AHDC1, ETNK1, CWC27, FXR1, ADI1, DZIP3, VAMP1, ZNF667, KCNH4, TCN1, SLU7, KCP, CLN6, BATF3, CCPG1, GSN, TRPC1, ZSWIM4, AMOTL2, FADS2, HEPACAM, BMPR2, CCP110, ITGA6, ZNF638, VEZF1, HOXB3, UACA, LSS, NEDD4, ERP29, PLCD3, RANGRF, CYP24A1, TBL1XR1, RFX1, TTC21B, EEA1, FAM199X, NT5DC3, PXK, SMAD9, RUFY3, ZNF292, PTPRM, PIK3CA, PCDHB15, JPH1, ADAMTS6, SPOUT1, ORAI2, RSPH14, SEL1L3, NDUFAF2, SSPN, NBN, SFXN4, MMP7, SOD3, BBS12, CWF19L2, KLHL8, ZNF184, HAPLN4, ZNF354A, FTSJ3, FNDC3A, CHI3L1, CD40, DDX49, CKAP2, TRIM8, MS4A8, IFITM1, MAP3K7, LPCAT3, MAP3K5, TMEM229B, CCDC150, KLHL31, ZFYVE16, EIF2B1, COL5A3, NDUFAF4, OSBPL11, BCS1L, CDC42EP3, OSCAR, NECAP1, MARCHF3, MIER3, MOCS3, RIF1, SLCO2A1, KIRREL1, SLC8A1, CPEB3, AQP1, FAM234B, IMP4, POP5, GALM, BRIP1, TOR4A, HS3ST2, HOOK1, POU2F2, NPPC, FOXJ1, MMP11, FGF22, OTULINL, SREBF1, YTHDC2, CCN2, TAX1BP1, KIAA1755, PTK2B, NIPAL2, GRHPR, NAP1L5, ORC5, SOX4, RGS3, PLXNA2, ZC3H13, UPK3B, CCDC186, EPCIP, GLRB, AP1S2, MPHOSPH9, MORN3, HOXA10, HSD17B11, EMID1, HYCC1, RPIA, CHST11, ACCS, PROCR, SCG5, KRT85, SIM1, LNPEP, NHP2, UTP4, ZNF614, EXOC5, SLC7A5, FBXO32, CALD1, TEF, CACNA1G, LPIN1, MED20, FKBP7, HSD17B12, TSPYL4, PFDN4, HOXA6, SLC7A8, TMEM190, ATRAID, PDCD11, GRHL1, C2CD5, AEBP1, SH2D3A, NOP56, TNFSF13, SLC4A8, DOK4, SYT3, FBXL3, CLDN1, ALG3, VCPIP1, QTRT1, TBC1D23, USP9Y, PTGDR2, CASP8AP2, ECT2, SLC25A22, HS6ST1, ITGB4, PTHLH, ULBP3, FAM222A, BTG1, MAP1B, GJA9, ATP5MC1, BMF, CHML, MAFF, LIMS2, PPIG, HSD17B7, SESN3, F5, BHLHE41, PCK1, ITGA7, CLYBL, THSD1, FILIP1L, LIMS1, ITGB7, SLC26A1, LCA5, AKAP11, FOXO4, NPR3, NRTN, IBTK, ZNF362, H1-0, NDRG1, C15orf62, SLC41A3, KCNK12, TCAF1, HOOK3, LGALS1, GRIP2, ABLIM1, CGNL1, CASKIN1, MLH3, TRIM45, ARL5B, SCIN, NSUN5, SYNE2, PDPN, PCSK5, GFUS, CD68, JUP, C1S, TIMM9, TSNAXIP1, JUNB, TPK1, PPP1R9A, PHF14, MYL12B, GFPT1, NUDT9, ERICH2, CHD1, SLAMF9, HOXA2, SWAP70, PAQR8, APOA1, CARF, STK38L, SFXN1, CYP26B1, N4BP2, KRTCAP3, ITSN2, ALDH1A1, TMTC3, CBLB, C11orf86, DHX29, CALB1, PPFIBP1, TSSK1B, SLK, SKIC3, TUBB4A, PAX2, WASF1, CYP2S1, MTMR4, SLC5A6, FXN, GPR146, PTGER4, CENPE, PALM3, FRY, EPHX1, CCDC198, KIF20A, SLC2A4, CPZ, AKAP6, SLC23A1, DPCD, LRP5, KCTD21, HLCS, EPHX2, PKD2L1, PCLO, PLAT, AREG, HOXB2, ACBD5, TRMT61A, SLC22A5, SEMA6B, CPAP, NFE2L3, ALMS1, ACSL3, YPEL3, ZMIZ1, HECTD1, BYSL, LRP8, APAF1, RAB3GAP2, SUOX, PUSL1, AMT, TAP1, TBC1D32, HGH1, PCM1, C3, PNPLA8, KIAA1217, COXFA4L3, HIPK4, PNRC1, ZBTB20, SPATA6L, CALCA, BCDIN3D, MMP16, DOK7, KCTD9, PROCA1, SLC10A6, ODF2L, RAB36, RALGPS2, AMDHD1, KANSL1L, ARID2, GOLGB1, DRC9, TOGARAM1, NRIP1, TMEM41A, NAA40, TMEM179, PECAM1, NKTR, PLEKHD1, ROCK1, KLHL32, DPEP3, FBLN1, IQCN, SGO2, IRF1, ESCO1, OLFML2B, ARRDC3, SYTL5, FGF17, SPARC, MVD, FER1L6, RGL1, CEP120, PANK1, JMJD1C, SCN9A, EDEM3, NLE1, NRP1, PRR15L, RPGRIP1L, TIPE1, KMO, PDXK, LYST, RSRP1, B3GNT7, NOP2, ZMYM1, MAX, FAM117A, CYP27B1, STARD4, MREG, INAVA, DZANK1, PLCG2, MYO5A, NOL9, TOP2B, PCGF5, FNDC4, RHOBTB1, FOS, LARP7, PYURF, TNFRSF11A, TBC1D10C, PIP4P2, CACNA2D1, TSEN54, ATOSA, HMMR, EGR1, CSF1, CEL, WDR87, MAL2, GGN, BTG2, PDP2, EFHC1, MAP3K2, DRG1, SLTM, ALG5, PKDCC, HDAC5, OPRD1, PDE1B, GPC2, ZNF420, AP5B1, THBS1, SCN1A, PSTPIP1, NATD1, WDFY4, RCAN1, DEGS2, ID3, GPR37L1, DGKH, ADA, NIPA1, CCNE1, LAPTM5, CCR7, GPBAR1, MITF, MB, KLF3, TMEM278, RPL7L1, CSPP1, B3GAT3, ESM1, STIM1, DYNLT1, MLLT3, HACD1, SLC25A20, CCDC57, CEP350, MYOM1, RMP64, KIFAP3, ARHGAP28, PCBD1, MYBL1, DMPK, C2, MYEF2, FASN, ZBTB12, NHS, EDIL3, IFT80, ERP27, PAPPA, UFL1, ARHGEF12, IL1RN, DRC10, ELOVL4, WDR83, MYO19, NTRK2, DENND4C, FABP3, ATP11B, ECE2, WNT5A, MAPK15, CRYBG1, TGM2, BICDL1, F2RL2, FGD4, EEIG2, SMC4, LMNA, ITGB2, ATP13A4, STXBP5, BMP6, OXR1, TMEFF2, ZFAND2A, DNMT3A, MMP25, TOP2A, ADAP1, SAMD12, SLC16A14, DDX25, TTC4, HLTF, PPM1K, MIGA1, ANKRD37, GRK5, ANKRD10, TNNT1, NDC80, TSR1, KLHL14, BRWD3, RRP9, LVRN, SEPTIN10, CCDC85C, SLC22A15, PIF1, KAZN, PHF21A, FYB1, ROCK2, IER5L, BBX, PBRM1
